Gene lists read by software from the paper's tables and supplementary files (Rummagene). Names were converted to human gene symbols, whatever the organism studied; row order is not kept.

Genes (20): ALB, ATP5F1A, ATP5F1B, CKM, HRNR, KRT1, KRT10, KRT14, KRT16, KRT17, KRT2, KRT5, KRT6A, KRT9, PHGDH, POLR2A, RPRD1A, TRIM21, TUBA1C, VIM
Column: 41419_2021_4447_MOESM4_ESM.xlsx-summary-Gene_names
Caption: To investigate the mechanism of RPRD1A on stabilizing NRF**2**  supplementary file 2:mass spectrometric data

Genes (58): AGAP9, ARV1, BMS1, CCDC34, CDCA3, DUT, E2F6, E2F8, ELP4, FEN1, HBA1, HBA2, HBB, HSD17B12, KBTBD4, MCM6, MKI67, MSH2, MTBP, MYL6B, MZT1, NSD2, NUP107, NUP160, NUP35, PARPBP, PCID2, PGAP2, PIGM, PLEKHA6, POGLUT2, POLE2, PPP1R9A, PRMT3, PTPMT1, R3HDM1, RAD1, RAD51AP1, RCCD1, RMND5A, RPE, RPRD1A, SNRPD1, SPAG16, SSRP1, TAF1B, TMEM126B, TMEM128, TMEM183A, TMTC4, TOM1L1, TSEN15, TSEN2, TXLNG, UGGT2, URB2, ZNF367, ZNF92
Column: 41419_2021_4447_MOESM3_ESM.xlsx-Up_PVTT_vs_Tumor-Annotation
Caption: we carried out RNA-seq between paired HCC primary tissues and PVTT tissues and discovered RPRD**1**  supplementary file 1:high-throughput sequence

Genes (131): ABCA8, ABI3BP, ACTA2, ADAMTS2, ADGRA2, AEBP1, ALPL, APOA5, ASPN, BACE2, BAIAP2, BHMT, BNC2, C7, CARMIL2, CCDC3, CCL11, CCL18, CCL21, CCL22, CD14, CD248, CFB, CLEC11A, COL16A1, COL1A2, COL4A2, COL5A1, COL6A1, COL6A2, COL8A1, COX7A1, CPXM2, CRISPLD2, CSGALNACT1, CYP3A4, DACT3, DCN, DPEP2, DPYSL3, EHD3, EMILIN1, ENG, EPHA4, ERG, FBLN2, FCGR2B, FEZ1, FGR, FILIP1L, FNDC1, FOXF1, GABBR1, GGT5, GK, GLI2, GMIP, GPT2, GPX8, HAND2, HS3ST1, IGFBP7, INMT, IRAK3, ISLR, KCNMA1, KLF2, LAMA2, LAMC3, LOXL1, LTBP2, LTBP4, LXN, MEGF6, MGP, MMP2, MRAS, MT1G, MT1H, MT1M, MXRA5, MYH11, NFASC, NR1I3, NTM, NUDT22, NXPE3, OLFM1, OSBPL5, PAPPA, PCDH7, PCDH9, PCK1, PDE1A, PDK4, PLAT, PLCG2, PLTP, PODN, POU2F2, PPP1R14A, PPP1R8, PRDM2, PRELP, PRICKLE1, PRKG1, PTN, RSPO3, RUNX1T1, SDK2, SLC11A1, SLC1A2, SLC27A2, SLC27A5, STMN2, STRA6, SVEP1, SYNPO2, SYTL2, TAGLN, TBX1, TBXA2R, TCF4, TMOD1, TNXB, TPM1, TRO, TSHZ3, ZDHHC11, ZFPM2, ZNF469
Column: 41419_2021_4447_MOESM3_ESM.xlsx-Down_PVTT_vs_Tumor-Annotation
Caption: we carried out RNA-seq between paired HCC primary tissues and PVTT tissues and discovered RPRD**1**  supplementary file 1:high-throughput sequence

Paper: PMC8683478
